Paper: PMC12271169
Gene lists read by software from the paper's tables and supplementary files (Rummagene). Names were converted to human gene symbols, whatever the organism studied; row order is not kept.

Column: fcimb-15-1620053.nxml-Table_2-Gene_name
Genes (7): PSPH, HPX, PIGR, PCK1, ACTB, AMBP, C3
